Gene lists read by software from the paper's tables and supplementary files (Rummagene). Names were converted to human gene symbols, whatever the organism studied; row order is not kept.

Genes (6): SMC1A, SMC3, SMC2, SMC6, SMC5, SMC4
Column: pone.0187799.s003.docx-0-Type_of_SMC_domain
Caption: sequences. sequences (all used organisms and accession numbers of the sequences are shown in **S3 Table**)  Organisms, their SMC domains and accession numbers used in Fig 7.(DOCX)  Click here for additional data file

Paper: PMC5706713
